Paper: PMC1807953
Source: Rummagene, which extracts columns of genes from supplementary tables. Genes are given as human symbols even where the study used another organism, and not in the table's order.

Column: gkl1089.nxml--Gene_locus
Caption: a test product plus exactly one reference product, with mismatches to other genomic loci (**Table 1**)  Potential PRT systems for DEFB4 and 20 further copy variable genes—AMY2A(C4B)CCL3CFHCYP2D7P/8PDEFA3GSTM5OPN1LWPGA3RHCE(SMN1)PRB2UGT2B15
Genes (18): AMY1A C4A CCL3L1 CFHR1 CNTNAP3 CYP2D6 DEFA1 DNMT1 GSTM1 GSTT1 IGL NPHP1 OPN1MW PGA5 PRB1 RHD SMN2 UGT2B17

Column: gkl1089.nxml--Closely_linked_reference_paralogue
Genes (10): AMY2A CCL3 CFH DEFA3 GSTM5 OPN1LW PGA3 PRB2 RHCE UGT2B15
